Source: Rummagene, which extracts columns of genes from supplementary tables. Genes are given as human symbols even where the study used another organism, and not in the table's order.

Genes (6): APC, EGFR, KRAS, PALB2, PIK3CA, TP53
Column: fgene-11-00829.nxml--Breast_cancers
Caption: patients with familial breast cancer had no additional somatic or germline mutations (Tables 1, **3**)  Somatic and other germline mutations accompanied with PALB2 germline pathogenic variants6 (6/10)5 (5/10)TP53PIK3CAEGFRKRASAPCPALB2

Paper: PMC7482549
